Paper: PMC8935726
Source: Rummagene, which extracts columns of genes from supplementary tables. Genes are given as human symbols even where the study used another organism, and not in the table's order.

Column: 12987_2022_Article_322.nxml--Gene_name; 12987_2022_Article_322.nxml--Isoforms
Caption: in the forebrain enhances recognition and memory [28]. ADCY8 exerts similar functions as ADCY1 [29–**3**]  ADCY functions and their associated diseasesADCY1ADCY2ADCY3ADCY4ADCY5ADCY6ADCY7ADCY8ADCY9ADCY10
Genes (10): ADCY1, ADCY10, ADCY2, ADCY3, ADCY4, ADCY5, ADCY6, ADCY7, ADCY8, ADCY9
